Paper: PMC9622947
Gene lists read by software from the paper's tables and supplementary files (Rummagene). Names were converted to human gene symbols, whatever the organism studied; row order is not kept.

Column: fonc-12-1007446.nxml--Unnamed_0
Genes (19): CEP55, CHMP2A, CHMP2B, CHMP3, CHMP4B, FOXO1, GPX4, GSDMD, HSPA1A, MGRN1, MLKL, PDCD6, PDCD6IP, RIPK1, STAM2, TSG101, VPS28, VPS4A, VPS4B
